Paper: PMC7782707 (part 9 of 9)
Source: Rummagene, which extracts columns of genes from supplementary tables. Genes are given as human symbols even where the study used another organism, and not in the table's order.

Column: 41467_2020_20358_MOESM6_ESM.xlsx-MΦ-gene
Caption: genes per cell could be detected (Supplementary Fig. 1a). Of these 81,026 single cells, 65,4**3**  Supplementary Data 3
Genes (339): SOD2, S100A9, CPVL, HCST, PTPN1, BIRC3, RASSF4, SEMA6B, CD36, MARCKSL1, MYO1G, C5AR1, IL10, CD4, SYAP1, CCL4, LGALS9, CD72, CCL4L2, STK4, IL10RA, LY96, CLEC7A, CXCL16, TNFAIP8, LYVE1, SAMHD1, FOLR2, GLIPR1, TNF, PTGER2, IRF8, LCP1, MAP3K8, ZNF267, FGL2, CSTA, NFKBIA, LDLRAD4, MAP2K3, CSF1R, C1QA, GNA15, MMP9, PYCARD, ABCA1, BCL2A1, CD14, SAMSN1, OTUD1, IL1R2, COXFA4L3, MTSS1, TYMP, HLA-DQA1, PIM3, UCP2, HLA-DPB1, NAMPT, SERPINA1, SNX10, PNP, TGFBI, CDC42SE1, NCF1, CFLAR, FERMT3, CCR7, CLEC10A, ANPEP, CD52, MARCKS, FCGR2A, PFKFB3, TNFSF13B, HCK, MS4A6A, LILRB2, TRAF1, TNFAIP6, SLC43A2, GLRX, HAVCR2, TNFAIP3, OLR1, ACSL1, EZR, FTL, SLC7A7, STAB1, ITGB2, FCN1, SH2B3, JAML, PTPRE, CD55, BTG1, CLEC4E, GPR183, ACTB, PMAIP1, IGSF6, SERPINB1, CXCL2, CYBA, GPX1, HLA-DQB1, CYTH1, VSIG4, LY86, S100A11, FCGR3A, B3GNT5, MYO1F, UPP1, ARPC1B, NICOL1, ISG15, LRRFIP1, CD86, IL7R, RGS1, RASSF5, DBI, JPT1, CSTB, SLC31A2, LGMN, GMFG, HLA-DPA1, AIF1, MMP19, THBS1, ARL4C, FNIP2, AOAH, CTSB, CEBPB, CORO1A, CD84, LAIR1, EHD1, CXCL8, SRGN, VAMP8, CYTIP, WTAP, FABP5, RILPL2, CTSH, MNDA, ZFAND2A, CD48, EREG, DUSP4, PFN1, PHACTR1, PTPRC, CST7, IL1B, PILRA, CFP, PLIN2, PNRC1, BID, FCAR, IER3, SLC2A6, INSIG1, AQP9, SH3BGRL3, CD37, CASP1, TREM1, DNAAF1, CXCR4, PELI1, NLRP3, MS4A4A, SLC11A1, CYRIA, CD68, STXBP2, TMSB4X, CSF2RA, CD163, CTNNB1, ARRB2, GNA13, TNFRSF1B, ATP1B3, CD74, CRADD, PDE4B, HS3ST1, LIPA, ARHGDIB, GJB2, CKLF, CCL20, MS4A7, RASGEF1B, GLUL, CTSD, LST1, FCER1A, NCF4, LYZ, B2M, NINJ1, CD53, IL4I1, SYNGR2, CTSC, LCP2, LILRB4, CCL3, HLA-A, JARID2, REL, KYNU, FPR3, CD1C, PPIF, IFI30, COTL1, BAZ1A, HLA-DMA, F13A1, FTH1, LAPTM5, HLA-DMB, RNF144B, STX11, ATP2B1, MSR1, EVI2A, AP1S2, BNIP3L, CYBB, HIF1A, CCRL2, HLA-DRB1, LYN, HLA-DRA, HMOX1, TMSB10, WAS, SERPINB9, EVI2B, DUSP2, SLC16A3, FGR, CCR5, IQGAP2, PTPN6, RIPK2, GK, THEMIS2, G0S2, ISG20, RNASE1, C1orf162, MARCHF1, MT-CO2, RNASE6, TNFAIP2, RBM47, VMO1, CARD16, LAT2, PLEK, CHMP1B, KCNN4, C3AR1, GPR132, OSM, GLA, GPR84, MT-CO1, C1QC, CCR1, CTSZ, FCER1G, PLTP, BASP1, MPEG1, IL1RN, DUSP6, PTGS2, BCAT1, LGALS2, CTSL, KLF6, ALOX5AP, CTSS, ADA, CALHM6, SAT1, OGFRL1, CD83, IL18, ADA2, GPSM3, PLAUR, HCLS1, SPINT2, C1QB, CD93, FYB1, HLA-B, NFKB1, TYROBP, ANXA1, HMGA1, TLR2, PIK3AP1, FCGR2B, ARID3A, NPL, CXCL3, ITGAM, ABRACL, NCF2, CST3, LPXN, CYRIB, RAB31, SPI1, SGK1, TBXAS1, CD300E, MXD1, VEGFA, ETS2, RAB20, OASL, SMAP2, MAFB

Column: 41467_2020_20358_MOESM6_ESM.xlsx-TC-gene
Caption: genes per cell could be detected (Supplementary Fig. 1a). Of these 81,026 single cells, 65,4**3**  Supplementary Data 3
Genes (190): CFLAR, CD48, DUSP10, DDIT4, SLA, ITK, ZNF331, ARL4A, BTG1, GNA13, GPSM3, IL2RB, DERL3, LPXN, DUSP4, ADAM8, SERPINB9, PTPRC, VAMP8, GLIPR1, TIGIT, ACAP1, ITGB2, GIMAP5, ARHGAP15, CCL5, TNFRSF18, SELPLG, LDLRAD4, XBP1, GATA3, CD27, CD7, CREM, CD28, IQGAP2, PDE4B, ISG20, LIMD2, LRRFIP1, TRAT1, PLAC8, SH3BGRL3, TNFRSF1B, TSC22D3, LAPTM5, DNAJB9, IGLL5, CARD16, EVI2B, CD5, TNFAIP3, STK4, GIMAP7, SYTL1, CCNH, XCL2, ARID5A, SPOCK2, ANXA1, TRAF3IP3, FYB1, STK17B, SEC11C, ETS1, SATB1, CD247, SELL, SYNE2, CRIP1, RGCC, SLC7A5, COTL1, CYTH1, SRGN, TUBA4A, SSR4, HLA-B, CKS2, RAB11FIP1, MZB1, ANKRD28, IL4I1, CXCR4, PTPRCAP, MANF, IL7R, ITGB7, GPR65, TBC1D10C, BIN2, GPR183, CST7, LSP1, BIRC3, CD3D, TRAF1, MEI1, ICAM2, ZC3HAV1, CD37, RHOF, GZMB, SAMSN1, HPGD, CYBA, PERP, TNFRSF4, FERMT3, ALOX5AP, HOPX, ZFP36L2, RAC2, WAS, LCP1, CORO1A, CD96, ADRB2, IL32, KLRD1, CD2, CD53, CLEC2D, CD52, CD3E, CDC42SE1, SLAMF1, TES, ARHGAP30, PRDM1, KLRB1, SH2D1A, UCP2, PTGER4, S1PR4, SYAP1, SLC38A1, PRKCB, JPT1, SLC16A3, GNLY, PTPN7, ARL4C, RHOH, HCST, EVI2A, SPCS3, DUSP2, CD69, ARHGDIB, CYTIP, IL10RA, RGS2, TAGAP, HERPUD1, CD3G, PTPRE, IL2RG, ICAM3, SH2D2A, BATF, ABRACL, RGS1, EVL, GNG2, HMGB2, TOB1, LAT, CCR6, LTB, GMFG, NKG7, GZMK, CLEC2B, CD6, B2M, EZR, STAT4, HLA-A, CDC42EP3, SYTL3, HCLS1, NICOL1, FRMD4B, ZFAND2A, CYRIB, RUNX3, ISG15, RNF125, PIM2

Column: 41467_2020_20358_MOESM6_ESM.xlsx-BC-gene
Caption: genes per cell could be detected (Supplementary Fig. 1a). Of these 81,026 single cells, 65,4**3**  Supplementary Data 3
Genes (221): ARID5A, RASGRP3, ARL4C, RAB11FIP1, CYRIA, NOPCHAP1, HLA-E, DUSP10, TSPAN13, CXCR4, NCF4, GMFG, MTHFD2, SLC16A3, LY96, ATF5, GNG2, ADAM28, CYRIB, GPR183, SAMSN1, H4C3, HLA-DMB, HLA-DPA1, SGK1, HLA-DQA1, TMSB10, LAT2, BANK1, CTSS, PTMA, MZB1, HLA-DPB1, AP1S2, RASGRP2, FCMR, DDIT4, CYSLTR1, HERPUD1, MARCHF1, ITGB7, TAGAP, LTB, SIK1, PTGER4, CD72, SNX10, TMEM156, CD83, CREM, SMAP2, CFLAR, DUSP4, BID, LY9, PRKCB, GPSM3, EHD1, SLC38A1, CYTIP, KLF6, CD55, TRAF3IP3, THEMIS2, HCLS1, SYNGR2, COTL1, TSC22D3, DERL3, GPR65, MYO1G, CD38, CYTH1, STX11, PLEK, EZR, MT-CO2, DUSP5, CDC42SE1, HSPH1, FERMT3, RAB30, CD79B, SERPINB1, RAC2, PTPRCAP, GNA13, SEL1L3, FKBP11, SELL, MARCKSL1, RNASE6, ARL4A, LAPTM5, IGLL5, HLA-DRB1, SYTL1, IRF7, CD82, EVL, HLA-DMA, CD27, PTPRE, GNG7, SPCS3, RGCC, GZMB, CORO1A, SLAMF1, ZNF331, BLNK, NFKBID, PIM3, HLA-DRA, IL2RG, B4GALT1, LY86, LCP1, ACAP1, C1orf162, HCST, ARHGDIB, ITGB2, SEMA7A, DNAJB9, CRIP1, SSR4, CAPG, SEC11C, CTSH, PLAC8, UCP2, EVI2B, JPT1, HMGB2, HMGA1, WAS, JCHAIN, SERPINB9, WDFY4, CD79A, CARD16, CD74, ODC1, TES, STK4, CD52, HLA-B, SIT1, IL10RA, LSP1, CCR7, ADAM8, CCR6, PTPRC, VAMP8, XBP1, ICAM3, OCIAD2, LPXN, NR4A2, CD69, KPNA2, PHACTR1, BTK, ARHGAP15, DBI, SPINT2, ALOX5AP, FCGR2B, TBC1D10C, CD53, RASSF5, RHOF, RHOH, S1PR4, TUBA4A, TYMP, CHCHD10, ANKRD28, TPD52, ARRB2, LIMD2, ATP2B1, IRF8, STK17B, PIM2, LDLRAD4, LYN, SPIB, SYAP1, CD48, SRGN, REL, EVI2A, CYBA, B2M, HLA-DQB1, CYBB, BCL2A1, DUSP2, CLEC2B, ISG20, ZNF165, TNFAIP8, HHEX, BTG1, RGS1, KLF2, BIRC3, CD37, PDE4B, MEF2C, SLAMF7, CXCL16, RUBCNL, PMAIP1, GLIPR1, ABRACL, LGALS9, EMB

Column: 41467_2020_20358_MOESM6_ESM.xlsx-PB-gene
Caption: genes per cell could be detected (Supplementary Fig. 1a). Of these 81,026 single cells, 65,4**3**  Supplementary Data 3
Genes (166): QPCT, DUSP2, ARID3A, IDH2, PMAIP1, YWHAH, RHOH, DNAJB9, IRF7, CLEC2D, CHCHD10, HERPUD1, RGCC, SGK1, CD38, CYTIP, CD48, DERL3, AQP3, CYTH1, MEI1, NCF4, PIM1, GPSM3, BIRC3, DDIT4, LGALSL, GLRX, CORO1A, SMAP2, PIK3CG, HSPA6, BIK, EZR, ZBP1, CD27, SDC1, SPINT2, SLAMF7, MEF2C, RHOF, CTSS, ZNF165, STK17B, H1-2, ISG20, MZB1, CHST2, HSPA1B, SAT1, GLA, KLF6, CTSW, FCGR2B, KCNN4, TNFRSF18, PDE4B, BTG1, IL10RA, ITM2C, CHPF, MANF, DNAAF1, ICAM3, PIM3, ARID5A, TES, TSPAN13, PTPN1, B2M, TSC22D3, TIFA, HSPD1, SEL1L3, CD69, CD37, SEC14L1, ICAM2, STX11, ADAM28, FBXO32, ANKRD28, MTHFD2, UBE2J1, LY9, SEC11C, CYCS, GMFG, IFI6, CCL3, SYAP1, DNAJB1, RAB30, RGS1, IGLL5, THAP2, SRGN, CD55, TENT5C, BST2, LY96, ITGB7, CDC42SE1, CFLAR, SYTL1, ANKRD37, GPR160, LPXN, LSP1, THEMIS2, DUSP5, CYBA, RASGRP3, ELL2, FKBP11, HSP90AA1, TRIB1, BLNK, SDF2L1, CD53, PTPRCAP, HSPA1A, HLA-B, CLEC2B, PRDM1, SLC38A1, TUBA4A, IL2RG, EAF2, KPNA2, EHD1, EVI2B, HSPA5, TYMP, STK4, XBP1, CXCR4, ADA2, SAMSN1, SPCS3, ATP2B1, HSPH1, MARCKSL1, GZMB, EVI2A, TPD52, BID, SYNGR2, TMEM156, GNG7, SSR4, TAGAP, SERPINB9, JCHAIN, OCIAD2, SLAMF1, CD79A, PIM2, CYRIA, RAC2, NOPCHAP1, CD79B, DAPP1, PELI1, VAMP8, PLAC8

Column: 41467_2020_20358_MOESM6_ESM.xlsx-MAST-gene
Caption: genes per cell could be detected (Supplementary Fig. 1a). Of these 81,026 single cells, 65,4**3**  Supplementary Data 3
Genes (155): DNAJB9, STXBP6, ABRACL, GATA2, BATF, RASGEF1B, HAVCR2, TNFRSF4, B2M, TSC22D1, SYTL3, ALOX5, KIT, PHLDA1, HERPUD1, FTL, STMN1, ID2, HSPD1, SLC6A6, PTPRC, SPINT2, SRGN, DBI, DUSP10, RGS2, CD37, ANXA1, C1orf162, LAPTM5, BAZ1A, STK4, MT-CO1, TNFSF10, CAPG, SYAP1, VWA5A, FERMT3, CTSD, CHCHD10, SGK1, S100A11, ADAM8, TMSB4X, HPGDS, SSR4, STX11, AREG, LAT, SPCS3, TUBA1B, PRKCB, SLC16A3, ALOX5AP, NFKBIA, CD9, ITK, RGS13, CRIP1, GNG2, LCP1, SPN, BST2, CYSLTR1, BTK, NINJ1, CKLF, DDIT4, RAC2, ARHGAP15, TXN, ITM2A, MAP3K8, KRT19, TSC22D3, NTM, RGS1, STXBP2, TUBA1A, PTMA, ARPC1B, ADRB2, LXN, ACOT7, PFN1, S100A4, SEMA7A, CD300A, CREM, ARHGDIB, FTH1, AP1S2, CTSC, BIRC3, CD82, BHLHE40, GMFG, CD68, LCP2, AHR, CD69, TNFRSF18, MANF, RAB38, RHOBTB3, ACTB, CYRIB, CPM, FCER1A, HLA-E, PLIN2, SOCS1, SAT1, RHOH, VEGFA, CDC42EP3, PTGS1, CD53, ANKRD28, PTGS2, GPR65, JARID2, CD52, LRRFIP1, PTPN7, VIM, ATP1B3, SKAP1, VAMP8, PTPN6, LAT2, TYROBP, MT-CO2, TENT5A, PTTG1, ST3GAL6, LGALS1, SERPINB1, LTC4S, UCP2, GLUL, CST7, DUSP6, HPGD, FCER1G, CYBA, TMEM176B, TSTD1, NICOL1, SH3BGRL3, SAMSN1, MAOB, CAVIN2, SDF2L1, DUSP23
